Gene lists read by software from the paper's tables and supplementary files (Rummagene). Names were converted to human gene symbols, whatever the organism studied; row order is not kept.

Genes (11): KRTAP4-8, KRTAP9-9, ZNF814, MUC6, POTEC, CS, EIF1AX, RP1L1, RGPD8, EEF1B2, KRTAP4-9
Column: 13062_2016_Article_125.nxml--Gene
Caption: been described as tumor suppressors; or CSF3R which has been described as an oncogene [**4**]  Medium significance region genes that are absent from all somatic cancer gene databasesWASH3PFRG1B/C20orf80ANKRD36C/ENSG00000174501ZNF814RP1L1RRN3P2/ENSG00000103472MUC6EEF1B2POTECEIF1AXCSRGPD8KRTAP4-9KRTAP4-8KRTAP9-9

Genes (336): FGFR3, SMARCB1, DDX3X, PER3, IDH2, AR, NTM, HRAS, NT5C2, ALK, TNFRSF14, CCND3, MED28, DDX23, EIF1AX, KLHL24, NOTCH1, RBM23, RUNX1T1, ZNF408, KRTAP4-7, CARD11, USP9X, IL36G, ERBB2, PPP6C, IL6ST, CBL, H2AZ2, KRTAP4-11, PDE11A, CDC27, KRAS, SOCS1, CADM2, PTCH1, KRTAP4-9, ZNF844, IRF2, NSD2, CRLF2, EZH2, SHANK1, MYD88, ADGRV1, HDAC9, IRF6, GXYLT1, MED12, LILRA2, RUNX1, MAP2K4, ETNK1, NPM1, H3-3A, FEM1A, COPB2, ZNF75D, GRM1, SMO, KCTD5, DSCAML1, HNRNPCL1, CREBBP, FAM47C, FNBP4, DBH, FOXA1, ACVR1, MST1, ETV6, RBM4, TFAP4, GUCY1A2, DNAH3, FOXL2, GNAI2, MEF2B, KRT8, NFXL1, GNA11, PNISR, RGPD8, ARG1, ZNF814, EFCAB6, CLSTN2, DCC, SPTA1, EEF1B2, GNAQ, RAD54L2, ZNF83, MAP3K10, BTG1, DNMT3A, MAP2K1, DGKG, BCL2, MET, KMT2C, GPR32, PCF11, ABCC6, PARP4, RET, PCMTD1, OBSCN, TNIK, EBPL, RHOA, LILRB5, TRIO, KLHL6, ARHGEF17, TMEM225, PTEN, BAHD1, B2M, PRKCG, ARID1A, SMC1A, KRTAP9-9, CDH7, RGPD3, URGCP, CACNA1D, OR4F17, USP8, MAX, NF1, CSF1R, ERICH3, RAP1B, PTPN11, STK11, PEG3, GARRE1, SH2B3, GATA3, STAT6, DKK2, H3C2, MLH1, MAPK1, PCDH18, CDK12, OTOP1, KANK3, BRINP3, DCAF12L2, FOXO1, EPHA5, KIT, MEN1, TET2, NALCN, ID3, TRRAP, ATRX, ENGASE, ABL1, SUSD2, XPO1, POT1, WDR37, CCND1, PRAMEF11, SEMA3D, BIRC3, SETBP1, TP53, ADAMTSL3, ALPP, SF3A1, DHRS4, RIF1, BBS1, CALR, H3-3B, KLF4, SGK1, PCBP2, CIC, ATP1A1, STAT5B, TSC2, LRP2, CNOT9, PBRM1, ATF6B, PRKACA, JAK3, NTRK3, BCL6, SRSF2, IL7R, ZNF536, MUC6, RB1, ATM, METTL14, CCDC7, RAF1, CEBPA, CSF3R, AKAP13, PAX5, EGFR, MRGPRX3, DNM2, TSHR, RAC1, ANKRD36C, HNF1A, KCNN2, MYCN, OLIG3, CCN4, CDSN, DYRK4, TBC1D2B, SF3B1, CCDC136, TASOR2, PDGFRA, GLTPD2, FAM174B, CTNNB1, PSG2, ESR1, PIM1, MGAT4C, ASXL1, BRAF, OTUD4, SMARCA4, CS, RYR2, FRK, AXIN1, IGFBP2, DCLK1, SMAD3, SIRPA, FRG1, CHRNA6, THAP12, MPL, WT1, ELOC, KRTAP4-8, PIK3R1, HERC2, FGFR2, POTEC, SMAD4, DPY19L2, CDKN2A, CNOT3, DIS3, ISX, HCN1, NFE2L2, SLF2, TGFBR2, KMT2D, GATA1, CDH1, FTMT, TUBA3C, MFAP3L, TINAG, NOTCH2, POTEE, ATAD5, CDC73, NAB2, FBXW7, NRAS, S100A7, PIK3CA, NF2, CHEK2, EP300, OR5W2, STAG2, KRTAP4-5, RFC4, KMT2A, VHL, MYOD1, KCNJ5, PLCG1, GPX1, ENPP7, BEND5, CD79B, GATA2, IKZF3, SACM1L, SPOP, OR4C3, TRIM49C, OR52M1, U2AF1, SLC35E3, MTOR, OR10H4, FGFR1, ADAMTS7, PHF6, TRAF7, RP1L1, CALCR, OR5P2, RNF43, APC, KRT15, PRKCE, DICER1, ATP1A2, IDH1, JAK2, CACNA1E, JAK1, BAP1, PPP2R1A, STAT3, RPL10, BCL11B, LILRA1, AKT1, GNAS, EPHA10, FLT3
Column: 13062_2016_125_MOESM2_ESM.xls-1_-_List_of_all_SiMPRes-Gene_name

Genes (168): ZNF83, PRKCG, SIRPA, DYRK4, RBM23, ENPP7, DDX3X, DHRS4, CDSN, DKK2, RBM4, MFAP3L, FRG1, DBH, USP8, GLTPD2, S100A7, FAM174B, IRF2, TRIO, WDR37, DIS3, KRT15, ATF6B, SLC35E3, OBSCN, HCN1, PSG2, CDC27, KRTAP4-9, SF3A1, ELOC, TMEM225, CLSTN2, GRM1, CALCR, TBC1D2B, OR52M1, MEF2B, LILRA2, DCLK1, MTOR, TNIK, DPY19L2, ZNF75D, PEG3, FRK, KLHL24, ID3, TUBA3C, FEM1A, PRKACA, MED28, EFCAB6, RFC4, IGFBP2, MST1, METTL14, MAPK1, RAD54L2, KRT8, KANK3, ISX, FAM47C, GARRE1, TINAG, TRIM49C, OR10H4, OLIG3, POTEE, OR5W2, IL36G, LRP2, TASOR2, URGCP, PRKCE, PCDH18, PER3, MGAT4C, NALCN, PCF11, SACM1L, ATAD5, GXYLT1, GPR50, THAP12, LILRB5, EBPL, DSCAML1, KCTD5, MRGPRX3, EPHA5, ENGASE, GUCY1A2, SUSD2, KLHL6, GPR32, PRAMEF11, BAHD1, KCNN2, DDX23, SEMA3D, ALPP, SGK1, BBS1, ZNF844, OR4F17, PARP4, SLF2, CCN4, NFXL1, ADAMTSL3, ARHGEF17, PCBP2, HERC2, HNRNPCL1, IRF6, SPTA1, OTUD4, CHRNA6, ADAMTS2, ABCC6, COPB2, FNBP4, OR4C3, CCDC7, RGPD3, USP9X, FTMT, ERICH3, CDH7, RIF1, PCMTD1, CNOT9, CCDC136, OR5P2, DNAH3, KRTAP4-11, RAP1B, CADM2, ADGRV1, OTOP1, RYR2, DGKG, ADAMTS7, BRINP3, GPX1, ATP1A2, BEND5, H2AZ2, ZNF408, KRTAP4-5, MAP3K10, SMC1A, TFAP4, HDAC9, ZNF536, DCAF12L2, IKZF3, PNISR, SHANK1, PDE11A, LILRA1, EPHA10, ZNF814, NTM, CACNA1E, ARG1
Column: 13062_2016_125_MOESM2_ESM.xls-2_-_Novel_low_significane_genes-Gene_name

Genes (228): SUFU, ROS1, RAF1, CCND3, BCL6, MSH2, KMT2A, MYCN, FOXO1, SMO, CDKN1B, GATA3, NTRK3, PHF6, CREBBP, PIK3R1, PPARG, MSH6, CTNNB1, TSPAN31, AXIN2, ATRX, JAK3, DDIT3, PDGFRB, U2AF1, ALK, PAX3, NOTCH1, RUNX1T1, ETV1, AFDN, PRCC, NSD2, WT1, ASXL1, TCL1A, ARID2, FLI1, JAK1, PAX5, JAK2, HNF1A, NOTCH2, FOXO4, PTCH1, FAS, NFKBIE, TNFAIP3, VHL, BCL11B, CYLD, CDH1, CRTC1, CASP8, BAP1, ATR, TSHR, SRSF2, NPM1, TGFBR2, ALDH2, FGFR3, CARD11, LMO2, TP53, ETV6, MLH1, SPI1, FGFR2, TRIM24, ABL2, AR, SET, SH3GL1, PAX8, KNL1, H3-3A, RET, PBRM1, BCL10, PAX7, FHIT, CCDC6, IDH1, EZH2, KDM5C, TFG, DAXX, CBL, KLF4, MECOM, CCND1, ARID1A, ETV5, MAP2K1, TPM3, ELL, BRCA2, PML, ABL1, CEBPA, AXIN1, TNFRSF17, JUN, MLLT1, BCR, FEV, FUS, MYD88, FOXL2, NFE2L2, REL, SMARCB1, MEN1, TRIM27, CDKN2A, STK11, SMAD4, BRCA1, SS18, RB1, GOPC, BCOR, KMT2C, CSF1R, SETBP1, SDHD, MED12, SMAD2, DNMT3A, SLC34A2, FLT3, MET, CDK4, SLC45A3, NRAS, TCF3, KRAS, ARHGEF12, SF3B1, H3C2, EGFR, ATM, PATZ1, PDGFRA, CADM1, PTPN11, MSH3, CDC73, MRTFA, KMT2D, SMARCA4, MDM2, TP73, DDX5, BCL3, STAT3, PPP2R1A, FOXO3, PCSK7, PIK3CA, DICER1, CCND2, AMER1, PHOX2B, CDKN2B, NF2, HRAS, RNF43, BCL2, KDSR, SPOP, STAG2, GNAS, COL1A1, FBXW7, KDM6A, BMI1, RARA, GATA1, ERC1, TRAF7, POLE, AKT1, MAFB, ERBB2, PICALM, NTRK1, KIT, TAL1, CIC, TRIM33, EP300, PDGFB, RUNX1, NCOR1, AKT2, EIF3E, SOCS1, NF1, BCL11A, MPL, PRDM1, PTEN, CRLF2, PCM1, IDH2, EWSR1, MITF, MAF, LYL1, DCC, KLF6, ARHGAP26, BRAF, GNAQ, ETV4, GATA2, MLLT3, TET2, TSC1, CHIC2, GNA11, SSX1, TPR, APC, CCNE1
Column: 13062_2016_125_MOESM2_ESM.xls-5_-_SCGD_with_support_info-Unnamed_0

Paper: PMC4858844
